Source: Rummagene, which extracts columns of genes from supplementary tables. Genes are given as human symbols even where the study used another organism, and not in the table's order.

Genes (451): NOP58, NDRG1, NAB1, KCNQ4, PRDX4, ZNF639, COL5A3, SLC22A14, CYP4Z1, KRT77, NOX5, OLAH, COASY, MYO15A, PPARGC1B, RAB11FIP5, RAG1, SFI1, ACACA, PPP4R1, PLXNC1, ACCS, ADAMTS17, CASP5, DENND11, C22orf23, ACTN3, MYT1L, PDZD2, C1orf50, NSUN2, TMEM120A, PDLIM7, HLA-C, PCSK2, GRIP1, COL5A1, DNAH17, IGFN1, DAAM1, RDH11, FAF2, ZNF462, MTMR7, ICOSLG, TOP2A, RAB28, GRAMD1C, KLF5, CASP10, TUFT1, KLHL31, AKR1B15, ADORA2B, SZRD1, ITGAD, CCSER1, SDCBP2, FBXW7, TG, HMGXB3, MUC19, IGSF1, ZFP90, PRSS58, TNFSF14, CDON, PIWIL2, EMCN, NHS, PDE11A, BRAT1, PAAF1, SRL, TRDMT1, CDH23, COG4, UNC13A, FOXJ2, PRDM8, CAV1, PPA2, TEP1, HSP90AA1, CACNA1F, STRN, CLEC7A, SCEL, PTPRT, TIRAP, RNF220, CDH24, DIPK2A, ZNF778, PINX1, PDZRN3, CDH26, CHUK, TNR, TGIF2LX, ANO9, BAIAP2L2, FNBP4, CSNK1G3, OR2A2, PLEKHH1, LEMD3, CYP19A1, MRPL3, GOLIM4, ZNF236, RPH3A, PAK2, NUMBL, NCOA6, ADHFE1, CD180, MEGF6, RPL38, IGSF9B, PPCDC, ITGBL1, NR3C1, MGAT5B, DNAH5, ARL2BP, FAAP100, EIF2A, RELCH, SULT1E1, CACNA1I, SPAST, UBE2M, SPOCK3, PCDHGA9, MIMS1, MPIG6B, LCN12, UPF3A, SEMA4G, SORCS1, ATP8B2, ADCY8, IHH, NPFFR1, EPS8L1, FLT4, PPM1H, KIF26B, ZNF229, MACROD2, CYP2C9, HTT, CWF19L2, MED16, SOD2, TSEN54, NFAT5, ARVCF, FIG4, DCBLD2, UBR3, CLUH, ZFX, PDP2, MICAL1, TDRD6, CACNA1H, FCGBP, FCGR3B, DENND1A, GRHL2, SIK3, VAV2, CLIP4, CCDC180, HIP1R, SPHKAP, HLA-DQA2, RYR1, RAMP2, ST6GAL2, SERPINA10, CER1, DTWD1, DCAF1, ERICH1, PTPRC, MPP2, MTUS2, VEZT, RAB5A, PRRC2A, MMP1, SRPX, MAGIX, MYO5C, KRTAP5-10, DCHS2, COL22A1, THSD1, LAMA4, TJP2, ANKS1A, SERPINA6, CD300LG, MOK, NEK4, NECAB3, DEFB118, PHKA1, HEG1, CDH3, OTUD6B, ANAPC2, PTPN7, CNIH2, SACK1B, CORO1C, NLRP8, NPM1, IQGAP3, DCPH1, PTPRN2, GFPT2, BOLL, TERT, NLGN3, RGS14, PPP1R12B, PPIE, FNBP1, FAM217B, ABCD1, ZFHX4, SH2D7, NELFCD, CPLX4, TNS1, DRG2, ADAMTS2, KLHL2, POP1, PDE6B, ATRN, RNF111, CPEB2, FXYD3, KLHL18, SORCS2, TXNDC11, KIAA0753, ASGR1, TSNARE1, CYP4F8, FRAS1, EIF2AK4, SHISA5, TFAP2D, AGXT2, SPINK5, THEMIS2, EVC, EGR2, NDUFB2, RBM5, RILPL1, MUC4, ABCC11, STOML1, IL10RA, PEAR1, AP1M1, LTN1, DSPP, NSD2, ALB, CENPI, SPTAN1, OR52K1, CENPE, MPHOSPH10, TAS2R39, MTCH2, UFM1, AKAP13, SHQ1, HLA-DRB1, MBD1, CDK17, BHMT, PRSS37, OSTF1, IMPG1, OTOGL, ESPL1, PHLDB2, CDHR2, FKBP15, ARHGAP45, KCNG1, CAPN12, MGRN1, C3, ZNF837, CWC25, FSIP2, RAPGEFL1, EXT2, MAN2C1, BANK1, ADGB, SLX4, ZNF347, DCAF11, RTBDN, OVOL2, BET1L, FCRL4, PCARE, OR2AG2, CYP26A1, SLC49A3, ZC3H7B, JAM3, GRIN3A, EFCAB13, PAX7, PCYT1B, HERC1, MAP2K1, FMN1, AP1G1, ALDH3B1, NFATC2, IQGAP1, FAM169A, TRPM6, STAT3, ZNF703, SHCBP1, RPL13, RGS12, OSBPL10, TNFRSF8, TPSAB1, ZFAND5, FAM3A, VSIG4, CECR2, STRBP, DNAI3, PDE3B, SLC29A1, SLC25A35, RADIL, SLC1A7, KDM5B, ARID3A, KCNAB2, ANK3, TIAM2, MESP2, AKR1D1, PADI2, PRDM5, ZNF888, CAMSAP3, C21orf91, SAMD12, HSPBP1, ADARB1, DEPDC1B, RIPK4, G2E3, RIMOC1, CEACAM6, BMPR1B, CCN4, PABPC3, CSN1S1, CBLB, RACGAP1, SEZ6L2, CTTN, PGPEP1, MSH3, SLC7A11, SLCO4C1, OR7D2, ANKRD13B, OR14A16, HIVEP1, ARID2, PDZD7, SHROOM3, RYR2, TBC1D5, VPS36, LRIG2, NOS2, MAP2K3, ANKRD28, MORC1, TMEM240, MGP, HLA-DRB5, FAM178B, MTOR, UBAP1, EPHX4, NSD1, SH3TC1, PTPRK, ESRP1, DCDC2C, NUP214, PARVG, VNN1, MGAT1, DHX36, CD163L1, FBXO17, MYOM3, JARID2, PHKB, EML5, PCSK6, MAMLD1, SHOX, ZMYND10, ATCAY, MMP9, PHLDB3, INPP4A, AP3D1, ITPRID1, ARHGEF10, FASN, LRP5, NPHS1, ACTR5, ACSM4, ZMYM1, FERMT2, SP5, OBSCN, ANKRD55, CLCN5, MUC12, LTBP3
Column: NIHMS922534-supplement-Sup_Tables_1-23.xlsx-SNVs_INDELS-Unnamed_19
Caption: sequencing (WGS), RNA-seq, DNA copy-number analysis, and DNA methylation profiling (Extended Data Fig. 1–2 **Supplementary Table 1-7**)  Supplementary Table 1 Heidelberg Sample InformationSample identifiers for each genomic platform in the Heidelberg cohortSupplementary Table 2 Toronto Sample InformationSample identifiers for each genomic platform in the Toronto cohortSupplementary Table 3 Heidelberg ChIP-seq statisticsChIP sequencing summary statistics from the Heidelberg cohortSupplementary Table 4 Toronto ChIP-seq statisticsChIP sequencing summary statistics from the Toronto cohortSupplementary Table 5 WGS statisticsWhole genome sequencing summary statistics from the Heidelberg cohortSupplementary Table 6 WES statisticsWhole exome sequencing summary statistics from the Heidelberg cohortSupplementary Table 7 SNVs INDELSSummary of somatic nucleotide variants and insertion-deletions identified in the Heidelberg cohortSupplementary Table 8 Heidelberg SEsSummarized super enhancers detected in the Heidelberg cohortSupplementary Table 9 Toronto SEsSummarized super enhancers detected in the Toronto cohortSupplementary Table 10 Confirmed SEs both cohortsSuper enhancers detected in both the Heidelberg and Toronto cohortsSupplementary Table 11 PFA-EnhancerAssociatedGeneSubgroup specific enhancers and super enhancers detected in PF-EPN-A ependymomaSupplementary Table 12 PFB-EnhancerAssociatedGeneSubgroup specific enhancers and super enhancers detected in PF-EPN-B ependymomaSupplementary Table 13 PFSE-EnhancerAssociatedGeneSubgroup specific enhancers and super enhancers detected in PF-EPN-SE ependymomaSupplementary Table 14 RELA-EnhancerAssociatedGeneSubgroup specific enhancers and super enhancers detected in ST-EPN-RELA ependymomaSupplementary Table 15 YAP1-EnhancerAssociatedGeneSubgroup specific enhancers and super enhancers detected in ST-EPN-YAP1 ependymomaSupplementary Table 16 STSE-EnhancerAssociatedGeneSubgroup specific enhancers and super enhancers detected in ST-EPN-SE ependymomaSupplementary Table 17 SE-pathway-analysisSignificant SE driven pathways enrichment in each molecular subgroup of ependymomaSupplementary Table 18 Motif AnalysisSignificant known DNA motifs identified in regions of open chromatin within shared ependymoma typical enhancersSupplementary Table 19 Core TF networkList of ependymoma transcription factors (TF) and overall TF connectivitySupplementary Table 20 Subgroup Specific TF networkList of ependymoma transcription factors (TF) with subgroup specific activitySupplementary Table 21 SE Drug Gene IntegrationDrugs predicted by integration of ependymoma tumor specific genes with the WashU drug gene interaction databaseSupplementary Table 22 Subtype SE drug-geneDrugs predicted by integration of ependymoma subgroup-specific genes with the WashU drug gene interaction databaseSupplementary Table 23 shRNA sgRNA construct detailsList of shRNA and sgRNA sequences used and their targets in the manuscript

Genes (1133): AQP4, ZCCHC3, GTF2I, ROR2, PMEPA1, GPR3, NOL3, INPP4A, PSAT1, MECOM, OGFR, MPRIP, MKNK2, CTDSP1, KLHL29, RHOC, GMEB2, TECR, SFXN5, ZFHX3, PSEN2, IGSF8, PRPF40B, RHOF, MAP3K14, ARID1A, SYNC, WDR6, HIC1, PRKD2, CACNA1I, SH3BP1, RASA2, ABTB1, AMER3, NIBAN2, B3GLCT, RASGEF1A, SLC35H1, ACSL6, NXNL2, ABLIM1, RRBP1, PRICKLE3, PLXND1, CRIP2, BCL2L12, ADSS1, SH2D6, RERE, PSD3, MN1, ORAI2, ERF, MTM1, KCTD5, PLPP3, CDC42SE1, PSMB10, ARHGAP1, UVSSA, PTGDS, SCRN1, LTBP2, NKD1, TCP11, PLOD2, C10orf105, COMP, PPP1R12B, ALDH1L1, WNK2, REC8, GRK2, GAPDH, FOXO6, TKT, CABP7, TUBA1A, ADAMTSL2, ARHGDIA, HNRNPU, ZIC5, DAB2IP, H3C4, AIF1L, C9orf50, PPP2R1B, RASSF8, ITIH5, GATD3, SPEG, ERBB2, CST7, NRARP, KCNN3, HSF1, KIFC2, MAPKAPK2, FTO, GABARAPL2, MGAT1, PCIF1, STARD3, CHD5, MSI1, NADK2, PHLDA3, ATP5PO, CLK3, DLGAP4, APEH, ITGB4, PLEC, KIAA1671, ANXA11, SUSD6, EDC4, SIRPA, WNT7B, GPRC5C, LAMA1, GPR37L1, SYNM, UNC13D, PPL, PPP6R3, CCDC33, CDADC1, HSPB1, HNRNPH3, POMT2, ADCY2, GPRC5B, ZFP36, PSD2, PFKFB2, CREB5, ABTB2, IFITM3, ARHGAP23, SEC14L2, TMED10, ROM1, GHRH, EVA1C, CYB561A3, TMEM43, MUC6, MRPL58, KLHL26, LRIG3, FOXO3, SMAD6, RORC, DUSP7, KLF13, METRNL, PRR14, WIPF2, ABR, OSBPL11, NAV1, PRRC2B, ST3GAL4, GRIN2C, SLC9A3, KDM6B, NFKBIE, MGAT3, LGALS3BP, DAD1, CIRBP, ALPP, GRAMD4, EMC6, MICALL1, SUPT4H1, TOB1, GIGYF1, ADCYAP1R1, BANP, JUNB, CDC25B, WDR73, HS6ST1, MXI1, H3C2, IL6R, REV1, PTP4A3, KSR1, SH3PXD2B, FGFR2, WDR81, MYRF, SLC6A1, ARAP1, SMIM5, MT4, DGCR6, XPNPEP1, ACKR3, SALL1, TNFRSF25, SLC6A9, SLC1A3, PTK7, APMAP, SDK2, PLEKHA2, LHX2, COTL1, DLX2, APRT, RPS15, OAF, PLEKHA7, ADGRG1, MXRA7, TTC16, EPS15L1, C16orf86, PALD1, ANKRD30BL, CSPG4, C14orf132, KIAA1614, MTCH1, WFS1, NAP1L4, FAM167A, ZNF423, ZFP36L2, RAPGEF1, IRF2BP2, HSPA1L, SLC16A13, SOCS3, KCNK3, A4GALT, LIF, SLX4IP, GPR55, NFIB, NUDT2, COL4A1, SOX8, RFX2, DRC8, UMPS, SPATA13, ASIC3, WWTR1, TTYH3, ALDH4A1, FOSL1, AMDHD2, RPL35, LRRC4B, CAMTA2, FBRSL1, SELENOO, PLK3, SCHIP1, ITPKC, RXRA, DOK7, DYNC2I2, ALDH2, VASN, EGR1, RGS12, TRIM2, PTPN3, NUAK1, STAMBPL1, MYRIP, FSTL1, RUMY3, PGBDF, AP2A2, FOXN3, SDK1, HSD17B1, PCDHGC5, LRRC8D, GSN, LINGO1, BCAR1, DRC10, TPPP2, RBM38, NEBL, SLC39A1, ARHGEF39, GPR153, ARVCF, TRAK1, IQSEC1, ITGB3, TAFA5, SPTAN1, FNBP1, NR4A3, KRT80, DDIT4, IGSF9B, ELK3, LRRFIP1, SMOC1, DIPK2A, KCNQ2, EGLN2, LY6H, SOX13, RALGDS, NPTX1, SH3BGRL3, PALM, LRP1, CHD9, KLF10, PFKFB3, IGFBP5, MCFD2, SEMA4B, RHBDF2, ZBTB18, HBEGF, CISH, CACNA1H, SAMD4A, PLEKHG3, AGPAT1, SNN, FTH1, SMDT1, ID3, EFS, ATOH8, ITGB5, PYGM, PITPNC1, SCYL1, ASPNAT, VIPR2, CWH43, SMARCD2, PHF12, TMEM201, ACTB, MEIS2, ALX4, HOXA4, PRAG1, RRP8, CHMP6, VAT1, FLNB, CRB1, ESYT1, FLNC, APCDD1, SECISBP2, ENTPD8, PPP1R3E, RAMP1, SLC35G6, INPP5D, MAPK8IP1, AQP1, PDLIM2, GRAMD2B, VASH1, MRPS18B, VANGL1, GASK1A, NPTXR, AHNAK2, PRTFDC1, EFHD2, GALNT2, NDRG4, KAZN, EFHD1, C11orf58, NRXN2, CD82, PCBP3, LZTR1, BCL2, PPP1R9B, CCDC88C, BCL2L1, GRIK4, PCDH1, TRAF7, INPP5A, IRF2, TTC21A, OSBPL5, SLC25A10, MMEL1, U2AF2, PIM3, PREX1, VANGL2, KIF26A, NINJ1, RPL38, RASD1, SDC1, C1orf198, TNFRSF1A, PHGR1, VGLL4, SERTAD1, FGFRL1, ABHD16B, MINK1, PPM1F, CLSTN1, ARK2C, TUBB2B, SLC43A2, SYT11, HEY2, CDK2AP1, SUSD2, ASIC4, WWC1, GPT2, NSD3, MAPK4, KIFC3, TNIK, BAG3, AGPAT3, SIN3A, OTOS, NUDT18, NDEL1, MARK2, PAQR6, BCAT2, ORM2, PYGB, ENDOD1, AHCYL1, KLF6, HAUS7, MAP2K3, PRCP, NOTCH2, SLC66A2, GEM, ULK3, MLLT1, DMPK, FXYD3, CD9, GNG7, CHKA, KIF21B, FBLN1, ZBTB16, DDR1, INHBB, TPPP, GDF1, CACHD1, FASN, PDE4DIP, HK1, GPSM1, CSNK1E, MCF2L, ARL6IP4, ZIC4, KCNK4, PPP2R2C, ZNF787, PDLIM3, CHST12, C6orf47, DGKZ, PLXNA2, TFEB, NEDD9, PEA15, LMNA, GFAP, MYT1, TNRC18, CCND1, NUAK2, MFHAS1, ALDH3A1, ACTMAP, FLOT1, SKIDA1, CLCNKB, TAGLN2, COL5A1, DIXDC1, LRP8, CNTFR, SLC27A3, PTPA, SLC39A13, HES6, DGLUCY, SORL1, CELSR1, PFKL, MNT, UQCC5, GTPBP1, DTNA, MVB12B, TBC1D2B, REM2, UBE2D3, NAIF1, HSPG2, RRAD, BRD3, PLB1, UBE3A, RBP1, CST3, ZNF185, RDH5, ABCD1, AJM1, PPP1R35, NTRK2, PDXK, PTGIR, MMACHC, NRSN2, NFATC1, TWF2, LMO3, ACTN4, CUEDC1, TMEM115, EPCIP, PTMA, CLIC1, GAS7, CENPM, FGFR3, HEG1, TOGARAM2, NAT10, ABL1, MBD6, PLCH2, WSCD2, G6PC3, SRRT, ZNF608, BRSK2, BHLHE40, CRYAA, ATP6V0E2, ABCC3, PBX1, SOX1, RGL2, LHFPL2, GPAA1, LGR6, HSD11B2, PPP1R37, CCDC200, CHST3, HRH3, FEZ1, FAAP20, LARP1, SQSTM1, RUFY3, NEK6, NHERF2, RAB29, SMAD7, SGMS1, SLC34A3, FAM124A, CFLAR, SLC22A4, TBC1D16, LRRN2, SPHK2, TRAF4, CAPN2, PHYHIP, SSH1, KIF1A, UCKL1, CYP2J2, PSME3IP1, ANGPTL2, GNA13, PIP5K1C, LAPTM5, TK2, RNF167, STEAP3, AGT, AGRN, TMEM132A, ARFGAP3, RGS3, ARL4C, TEF, CDH22, WDR74, IRX1, RAP1GAP, CNIH2, CCDC12, BTG2, RARA, ZNF469, DLG5, CROCC, RFX4, TMEM184A, ABCA1, PSAP, KIAA2013, H6PD, MTMR2, CLIC4, CNTN2, BHLHE41, PPP1R15A, BCAR3, TGIF1, MLC1, PRKAG2, ACTN1, KCTD15, STON1-GTF2A1L, RPL19, MMP14, ARID2, SCARA3, MATN2, ZC3H3, BCAN, PTPRF, GRIFIN, ZFP36L1, LENG8, EMID1, KLF9, TP73, EPHX1, PKM, ENTPD2, CYBC1, IFI27, FMN2, NFE2L1, CAMK2G, NUMA1, GMPR, ABHD14A, MXD4, STOML2, NR4A1, CORO2B, LMX1B, S100B, KANK1, RFX3, H2AC20, B3GNT5, LRIG1, CDC42BPG, GLI2, CDC42EP4, ST6GALNAC6, LDLRAD4, NOL11, GSG1L, TEAD1, TPCN2, RNF181, SPSB1, ZBTB7B, NFIX, ENHO, TNXB, CEBPG, PTBP1, YWHAZ, RHOBTB2, TRAF6, STK35, FGFR1, NCOR2, CYREN, COL6A1, CD151, PLCD1, C12orf57, IDH2, LRATD2, TREX1, FXYD6-FXYD2, USP2, COL8A2, NDST1, RFX1, NR2F2, CIMAP1B, NECAB3, ZNF687, PPP1CA, GRIN2A, GPM6B, SLC20A2, GLIPR2, QKI, PIK3R2, XIRP1, DPP7, ADGRB1, RASA3, XRCC3, CPEB2, AHNAK, CDIP1, ATP1B1, TMEM163, SLC16A5, PRR35, IER5, ABHD11, SSR4, MTURN, TAB2, CHST15, EPHB3, GTF2IRD1, LRP5, QSOX2, SH3BP2, TSPAN32, RAPGEF3, JDP2, FAM107A, OLFML2B, RAD51B, SCD, MAT2A, KDM4B, CEP295NL, NR1D1, ATP2B4, MYH9, SLC25A51, TPM4, ZNF276, SOX9, NXPH3, TRAF3IP2, SPEN, ANKRD13B, TMC8, SNCG, TSC22D2, SELPLG, EDN2, ACOT11, SLC44A1, CSNK1G2, SLC4A3, MTSS2, PPP1CB, FLRT1, ALKBH5, SOX2, PRAM1, GFER, KCNMA1, DPF3, THRAP3, MPND, FSCN2, CKB, EPS8L2, JUN, PDIA5, PCYT2, LASP1, NAV2, SSPN, ZDHHC22, PDLIM4, SDC3, SLC44A3, LRRTM2, ACOT7, HIPK3, VPS37B, SYPL1, IRF1, PLXNA1, SUN1, MICAL3, BRD2, EPS8L3, RHOB, FZR1, GFPT2, CYP2W1, FOXK1, PPP4C, SIL1, REXO1, ZNF703, FBLN5, MAFF, MAP4, SLC22A23, BCL6, ANP32A, ING1, DBN1, SLC25A47, FAM178B, ZNF532, GNAZ, SH2B3, SPOCK2, TEX44, APLNR, TMEM161B, RIC8B, VAMP2, DPYSL2, RAD23A, SYT17, AGTRAP, S100A16, MAPK11, EGLN3, H4C11, HEPACAM, CDKN1B, DNAJB2, PNKD, SSC5D, PTCH1, NMNAT2, SREBF1, ILF3, MRAS, ENO1, KIF24, HDGF, SYS1, CAVIN1, ID1, ZFTA, MEF2D, PSRC1, MTCL2, ELAVL3, TRIO, EGFR, CCDC8, LRRC10B, CHST6, HPCAL1, SMAD3, KBTBD13, ZHX2, PLEKHO2, PTMS, MACF1, FMNL2, LGI1, POLR3H, ZMIZ1, ASPSCR1, LPAR5, SCARB1, SYNE3, FAM20C, NISCH, CCR7, RETREG1, SEMA5B, MYO18A, KCNJ12, ST6GAL1, EIF4A1, CD44, VAV2, FBXO31, TCF4, PITPNM2, TNS3, ARHGEF16, SAP25, SHISA4, PYGO2, PYCR3, CPTP, TH, APBA2, MARCKSL1, GRM4, C16orf78, ISYNA1, TMUB1, TRIM8, PLEKHO1, OGDH, TXN2, SHROOM3, PLEKHH3, TTC9, ARIH1, IER5L, IRS1, COL16A1, COL6A2, NCS1, NOL4L, ZNF395, UBAC1, ZFHX2, PRMT8, RHOT2, KCNH2, MYO1C, NDUFS8, SLC29A3, KCNJ4, GALNT15, SYNPO, SPAAR, GSE1, RBM14, ZNF219, CRLF1, ANK2, CLCN2, PRIMA1, SRF, NFIC, SRCIN1, SELENON, PLXNB1, MICALL2, SETBP1, ROCK1, ZC3H4, PC, TSC22D3, SMOX, CCDC9, ZBTB7A, KIF7, SH3BP4, PAGR1, COX6A1, SLC25A18, CDX1, PROCA1, NWD1, NFIA, SORBS1, TTLL4, PAX6, ECH1, ANKRD2, SLC6A6, AKT1, ASF1B, POU3F2, MYLK, L1CAM, FOS, NTMT1, GAS6, NAB2, LYPD1, DHRS12, VWA1, C19orf67, TSEN34, AFF1, DAAM2, HTRA1, ARHGAP12, MYO7A, KCTD11, DPAGT1, PLA2G4B, CDHR5, SNAPC2, ST3GAL2, ERGIC1, TRIM65, PKMYT1, OLFML2A, ZCCHC24, STON2, BIN1, SMARCB1, SBNO2, ZBTB47, HSPB8, DPYSL3, IRF2BPL, UBE2H, SPATA24, PFKP, STX18, BOC, ASCL2, C3, CAPS, PIGV, PLD6, TSHZ1, CNOT12, MFAP4, BAIAP3, CMTM3, NYAP1, STK40, UBC, NFATC2, ZBTB20, DEPP1, PIK3IP1, ADAMTS4, ZNF428, CLDN5, CTSB, CFAP90, LLGL1, CASZ1, FBLN2, YKT6, PEAK3, SLC35B1, CCDC85C, PNPLA7, EPHA2, GRAMD2A, ADAMTS2, HOXB3, SLC39A14, SCGB1A1, AMZ2, COMMD9, MYOF, WASF2, NFE2L2, NAA20, ARHGEF10L, CEP68, PSMB8, SYNDIG1, GRPEL1, SP2, HES1, DCLK2, RELT, ELN, HDAC7, KCNIP3, SPATA2, RGMA, BRF1, ARHGEF2, CIC, CRB2, MUS81, TCF7, SNTA1, PPP1R12C, PHYHD1, ABCB6, REPIN1, PHF2, FBXL14, ZNHIT2, RHO, PXN, NACC2, CDC42EP1, AXIN2, EYA2, GNAI2, CBX4, WBP1L, GPR84, STX10, SLC37A1, FYN, ARFGAP2, AZIN1, CAPZB, DKK3, RARG, AGO2, SLC1A2, KLHL21, CTSD, ARL4D, CARM1, COLEC12, UNC119B, CISD3, CLIP2, NUFIP1, TNIP1, PHKG1, ARHGAP4, HSD17B8
Column: NIHMS922534-supplement-Sup_Tables_1-23.xlsx-Heidelberg_SEs-Unnamed_3

Genes (1258): ANXA6, SREBF1, KIF7, NFIX, AQP4, SLC45A4, NPVF, PRDM11, COMMD9, RELT, GRK5, SOX9, APC2, ZMYND8, NDRG4, ADRA2C, SDK2, SEC14L1, AXL, PXDC1, ADSS1, TCF7, LRP1, SLX4IP, MACROD1, SAMD4A, ABTB3, DUSP1, ARVCF, NKD2, TRIO, ITPKB, PMP22, SYNDIG1, ZNF217, SPHK2, POU3F2, CAPN5, KCTD11, DYNLT4, RRAD, BCAR1, FTO, KIF21B, SOX5, CASKIN2, XCL1, VEGFA, EYA2, MAP3K14, LYPD1, PHF2, FOXP2, CRTC1, CTXN1, HSPB1, GATD3, AGTR1, RARA, DYSF, VANGL1, TEF, ZFTA, COMT, TMEM270, MARK2, CNTFR, H6PD, NKAIN4, CSRP1, TUBB2B, KRT5, FAM107A, CRYAB, LAPTM5, ACBD3, TBC1D7, YBX3, NIBAN2, ARHGEF16, SERPINA3, GHRHR, TP73, LONRF1, TM4SF4, MSX1, NTRK2, CXCL2, PLCD1, AMER3, OCSTAMP, GADD45B, HSPG2, UBE2M, NDRG2, DAAM1, BCAN, HEY2, BCL6, PRELP, HS6ST1, DUSP7, MAN1C1, KLF10, FSTL3, PHYHIP, NAMPT, TRAK1, CDKN1B, PCBP3, ACTB, ZNRF3, NUFIP1, CIMIP1, PTPA, F3, GPR146, PRDM16, PDE4D, EPS8L3, HES4, CAMTA1, MAPK4, ACKR3, CDH4, PLCH2, PREX1, A4GALT, SLC20A2, CCN6, HNRNPA2B1, ARL4C, DLX2, CRLF1, MSN, GRIFIN, ZMIZ1, TSC22D3, RERE, PMEPA1, NHERF2, BCL2L1, RAI1, UBALD2, IER5, NAV2, SPTAN1, CYP2J2, CHD4, BCOR, GPX3, PPP2R1B, GNB2, PPP1R1B, DDIT4, IFFO1, BACH2, BCAR3, ACSS1, CHD3, CPQ, KBTBD11, ABTB1, RAB40C, TVP23A, KMT5C, GSG1L, IGFBP7, NR3C1, TRAF1, ZFHX4, DIPK2A, NANOS1, LRRC74A, FAM110B, LRRC4, OMP, PLEKHA6, ITGB3, MXI1, SLC25A25, ENTREP2, LENG9, MARCKS, SH3PXD2B, TMEM163, GALNT15, NEK6, VASH1, FZD3, IRF2, ATP1A2, ASPNAT, FTH1, RPUSD4, PFKL, SUSD6, RAPGEF1, CTBP1, PTMS, RGS3, P4HA2, ST6GAL1, CGNL1, SALL1, PLEKHH3, BRD2, SLC12A7, SETBP1, RANBP3, SSBP4, POLR2H, SOCS2, CLEC16A, TSPAN4, SLC38A3, FBLN1, CORO2B, ZBTB20, FGFR3, CST9, B3GLCT, INHBB, PRRC2B, SIN3A, NYAP1, CRB2, RUFY4, LZTS2, GIT1, KNDC1, GLI2, ENHO, FGF11, MMEL1, CDKN2C, ALKBH5, MN1, ZNF608, MKNK2, ACTN1, NSD3, ALPP, FAM50B, EGFL7, RPS27A, CD44, RGS12, ZBTB25, TRAF4, REV3L, ZNF703, IGSF9B, TCF7L2, BACC1, CCNH, DACH1, NACC2, MINDY4, GFPT1, DGLUCY, ZNF827, CARD19, NFATC1, ST8SIA1, HNRNPU, DENND2B, IER2, DNAH1, NUAK2, PITRM1, PRMT2IP, VPS37B, TRIM2, SH2D6, BCL2, SOX1, ADAMTS2, CLDN4, TTYH1, PRND, HOXD4, CCDC8, LLGL1, CEP68, TGFBR3, CHMP6, TEAD1, CLEC2L, PXN, CACHD1, UBE2D3, LYZL1, SCARB1, ADAMTSL2, NR4A1, HEXIM2, SRC, TMEM121, SSPN, SHB, C1orf198, TPPP3, AGFG2, ITGA3, SMIM24, ADAP1, GUK1, NECTIN2, AHNAK2, MAP3K8, TPPP2, LRRTM2, CACNB1, KLF6, KLF15, RGL1, SMIM19, PRR7, CCDC85C, ATP8B2, RNLS, HSD11B2, GDF11, AKT1, GTF2IRD1, HSPB7, KIF26A, RPS6KC1, GNAS, JUNB, RNF208, VPS13C, DPYSL3, IQSEC1, AHNAK, SORL1, SLC1A2, DYRK2, SATB2, FASTK, LRP8, SEMA4C, AKT3, NFIB, LMX1B, PROX1, CD180, PSD2, LMO3, ABCB9, ATOH8, BIN1, GLIPR2, AQP1, ADORA1, EGLN2, LEF1, KCNJ10, HSPB8, SEMA3F, GMPR, HS1BP3, SESN3, ELP6, SIRPA, PLD6, GDF1, ADGRL3, CRYAA, C8orf58, TFCP2L1, VAPA, NR4A3, NFATC2, MYO1C, TMEM109, N4BP2, CLIC4, CCDC9B, GNAI2, PYGM, CCNK, ADCYAP1R1, KLHL38, PCGF2, ZNF521, ATOSB, U2AF2, SLC22A4, DCAKD, KCTD1, FAM20C, UMODL1, CACNA1I, CIPC, CUEDC1, CXXC5, LRRN2, PTPN3, VGLL4, PIM3, VASN, CSDC2, PSME3IP1, FGFR2, SEMA4B, PRDM6, BRD3, PPIF, KLHL26, OGDH, ZNF710, FAM135B, PRCP, ARHGAP23, RTN4R, LDB1, SH3BP4, BCL11A, SNN, LCA5, PBX3, DAGLA, HEXIM1, CACNA1H, DHRS3, NEU4, AGPAT4, BHLHE40, SLC44A3, RASD1, WNK2, NFIA, IER5L, ZHX2, MMP14, RIC8B, KLF9, PLXNB1, NFIL3, ITPKC, GRIN2A, C1QL4, VAMP5, SOX11, DRC8, FLRT1, SMCO4, NTMT1, FAM181A, SYNM, GRAMD1B, SMIM5, KCNJ12, CA6, MRPS27, DGKI, ZNF532, MRAS, IRF2BPL, PLEKHG5, ZBTB16, OTOS, LASP1, KIAA1614, SMOC1, BAHD1, AFF1, FASN, EEIG1, FMNL3, KANK1, GRAMD2A, SPOCK2, TNRC18, FAM124A, IGF1R, PLCD3, TRMT61A, KRT80, IRAK1, SLC25A51, ANTKMT, MYADM, SLC22A23, RBM38, HDGF, STAMBPL1, BBC3, PPP1R12C, MYRF, TRAF7, SLC28A1, EPHA2, PSD3, LMO4, MAP7D1, GTF2I, VIPR2, TAB2, CPA1, CYB561D2, TMEM278, BCAT2, TMEM161B, ANP32B, PLEKHG3, SPATA2, ANGPTL1, VANGL2, ARID1A, PHF23, EML1, PARD3B, CHSY1, LPCAT1, KCTD15, ZFHX3, ZFPM2, MEIS2, EHD1, TRPS1, CALM2, C4orf51, UBE2H, BTBD9, CEBPB, EDN2, REV1, NCOR2, GASK1A, BCO1, CACNA1E, CABP7, MYO5C, SGMS1, SHE, MEX3A, DPYSL2, FMO1, ANXA11, NWD1, S100A10, CLSTN1, ST6GALNAC6, AFAP1, KLHL21, MTFP1, C16orf78, NSMF, ATXN1, APCDD1, C11orf58, TPPP, ADIRF, STON1-GTF2A1L, DKK3, OAZ1, PBX1, SPNS2, PDE4DIP, GNG7, GFAP, ERF, ABTB2, PTMA, OTX1, SERPINA4, MOB1B, AMZ2, ARNT2, PDIA5, ATF3, VEZF1, COTL1, LCN12, SYT11, WNT5A, TSPAN14, SIK3, ZNF219, SYNGAP1, PITPNM1, SSBP2, PHLDA3, CDK13, ARHGEF10L, KBTBD13, GALNT2, RARG, PLIN3, SMAD3, TSEN34, APLNR, NFE2L1, S100A3, FAM120B, BMF, LAMA2, ATN1, JADE2, HDAC11, KCNQ2, PMVK, LGI1, SMOX, CEP295NL, HIVEP1, MED9, ARHGDIA, PHF13, ZNF787, SOCS3, ANKRD2, YAP1, TSKU, C11orf68, FGD6, ROR1, FADS2, PKM, CCDC88C, IL17RD, MAP1B, MLLT1, VOPP1, NNMT, COL8A2, ARHGEF17, MMP17, CHKA, MBD6, CD63, GRIN2C, TIGD5, SEC16A, LARP1, MECOM, NINJ1, COX4I2, BCL9L, KDM2B, EFS, PLEKHG6, IRS1, MAP2K3, PLCH1, MXD4, NEDD9, SMAD7, ALDH3B1, AXIN2, DDAH1, SNCG, GDF10, NOXA1, MCFD2, TTYH2, CNN3, NRP2, SPATA13, TNFRSF1A, CPEB2, MPRIP, LAMA5, CCND2, MYOF, EFHD1, TRIM29, SPAAR, ECEL1, FSTL1, FJX1, PUF60, CYB561A3, MEGF6, MSI1, CNTN2, COL4A1, GRIK4, TAGLN2, LTBP2, FOXK2, SLC44A1, GPRC5B, PRIMA1, ARHGAP12, PTHLH, LSP1, RIMKLB, GATD1, B3GNT5, INF2, SPEG, SUN1, EVA1C, GALNT17, GRAMD2B, CHST15, CLSTN2, BOC, IFFO2, IL1R1, CDK6, SCARA3, STPG4, SPRY1, WLS, SLC25A45, DLG5, ANP32A, FBRSL1, FKBP5, CELF2, NHSL1, FAM89B, CDADC1, IFITM3, BMP4, KCNK3, CDC42EP1, DNAJB12, NPAS3, AGO2, GRAMD4, ERGIC1, ZBTB18, PTBP1, STON2, CISH, FKBP2, NUAK1, EPS8L2, C14orf180, UBTF, PTPRG, ENTPD2, WBP2, NDST1, PLXNB2, KCNQ4, LHX2, ENO1, PLEKHG1, EFHD2, ZHX3, TCAP, WWTR1, NR2F2, RUNX1T1, OSBPL11, DUSP16, GLIS3, MFAP2, TCF4, PDGFRB, COL6A1, CCR7, TBL1XR1, CBX4, PDLIM4, MAF, GNA13, ACO2, SIK1, TNS2, ASIC4, HIF3A, TXN2, IGF2, MYLK2, SLC25A18, TPM4, ID3, CLIP2, TRIM8, MTMR2, TMEM184B, PDXK, PIGV, GALNT3, SP3, PEMT, HES1, SKIDA1, SLC66A2, IL6R, C10orf105, HNRNPUL1, TAX1BP3, MNT, ARK2C, ATP2B2, MAPKAPK3, CST3, CASZ1, SPEN, PLPP1, MLC1, CYRIA, LY6H, MEF2D, EGLN3, FAAP20, ZNF516, PPP1R9B, TMEM63A, CSNK1E, SLC43A2, FAM53B, SPRED2, SDC1, SLC9A8, WNT11, OLIG3, NAT10, PEBP4, FMOD, FMN2, ZIC4, PAX6, PPP1R12B, FLNC, FAM167A, PLEKHA7, CFAP90, NNAT, SLC6A1, KCNN3, BAIAP3, EPPK1, NOTCH1, MLLT6, IRF1, IGFBP5, TMC6, ANGPTL2, TLE1, GSG1, ITGB4, DEPP1, RALGDS, CHST1, TIMP2, ACSL6, MAP4K4, INPP4A, SHC1, ALDH3A1, ADRM1, COPE, PBXIP1, LRATD2, BAIAP2, CHST12, ATP2B3, RHOBTB2, CADM4, NOL4L, YWHAZ, SRSF5, HPCAL1, CDKN1A, NAPA, TNS3, FOXK1, ABLIM1, MAML3, KAZN, PPP1CB, OSBPL5, MGAT1, ZBTB7B, EMP3, SBNO2, FGFRL1, ZNF423, RHOBTB1, LFNG, SLC41A1, PTCH1, EFNB2, SMARCA2, ADAR, PLAAT3, APBA2, PLAAT4, HAUS7, ARHGAP1, JUND, NUDT2, PLEKHG7, PNOC, NADK2, GLUL, CTDSP2, RAD51B, ZCCHC2, RXRA, SORBS1, RRAS, CAVIN1, ST6GALNAC3, HIPK3, KLF12, ACOT11, AZIN1, TLE3, EPHX1, ITIH5, KCNG1, MAFK, SLC1A3, FLNA, RRAGD, SLC8A3, LMNA, MAT2A, SLC35G6, KDM4B, TBC1D2B, HEXB, DHRS9, ZNF185, STX18, CD82, WBP1L, SH3GL1, HDAC7, ST3GAL4, CDON, CIC, MFAP4, FBXL14, CD9, GAPDH, SLC28A3, DCSTAMP, KCNA6, S100A16, FOXP1, RASGEF1A, ATP5PO, PWWP2B, PRXL2A, S1PR3, GSN, MIDN, DVL1, ABCA1, MYH9, JUN, PRKAG2, PER1, KLHL29, LOC389831, GXYLT1, MICALL1, CHST3, CMIP, KSR1, KDM6B, PCDHGC5, EMP1, DDX10, KMT5B, HIVEP2, PPARGC1A, MICAL3, RFX2, PSAT1, RHOB, ROR2, ACTN4, TRAF3IP2, AHDC1, MT4, MSI2, ARID2, TRDMT1, TMEM201, PFKFB3, PEF1, PCARE, SOX2, ITGA7, ETV6, DAB2IP, ZC3H4, PSEN2, SPP2, NFE2L2, SPRY2, KIF1A, DHRS12, CSNK1G2, GPSM1, WHRN, HILPDA, DYRK1A, IDH2, CLCF1, CTCFL, MYC, HIP1R, SIL1, BICRAL, FGD2, SUN5, ATP6V0E2, CTBP2, FXYD2, TTYH3, FGFR1, CHD5, PITPNM2, FREY1, GFOD1, FOXO6, WDR11, SLC4A2, ZC3H3, LIMCH1, PALD1, NAT9, SPATA24, RRBP1, ARHGAP39, ACTG1, PLEC, ZBTB21, TOB1, GLI4, SLC39A14, RUMY3, ABHD11, TRIM47, NKD1, POMT2, ZC3H12A, GAS7, TRIB1, VAV2, SH3BP2, TBC1D16, CSRP2, CCL2, SRF, RFX4, CDK2AP1, SAP25, LSM4, DDR1, USP2, RASSF8, CDC42EP4, DTX1, ATP2B4, TOB2, JAG1, LRP4, EGFR, FEZ1, TOGARAM2, TFEB, CDRT4, FOXO3, VSIR, TNK2, NRARP, INPP5A, PRNP, PRDM8, SDC3, TC2N, GPR37L1, GPIHBP1, FAM222A, RASA3, SPARCL1, NXNL2, PJA2, PIRT, TRABD2B, ZSWIM6, LTBP3, SDC4, CDH2, PRKCD, BOD1, PRODH, TSHZ3, GNAZ, ARHGAP4, FZD7, LGR6, SSBP3, PHF21B, MACF1, CLDN5, CROCC, LDLR, ABR, CCDC177, KLF16, SNED1, EMID1, TUBB4B, MAMLD1, TNS1, CKB, PIK3R2, CYSTM1, RGMA, MEPCE, S100A2, ELN, XIRP1, ALDH1L1, COMP, CDIP1, RFX1, SYNC, MYO18A, LRP5, SMARCD3, IRS2, UBE3A, PLXNA2, LAMA1, PDGFA, MICALL2, ALDOA, BMP7, HHAT, SERPINA5, SKI, CSPG4, CLEC19A, FXYD6-FXYD2, WT1, SOX13, SMAD6, LINGO1, ZFAND5, GAS6, RHOC, PTPRF, GP9, IFITM10, CPAMD8, TNIK, PRR5L, TEX44, BUD13, ARAP1, PER2, ZIC5, ANKRD46, CPSF4L, CRIP2, SORT1, CAMK2B, MYO7A, TSC22D2, ITPRIP, COL6A2, HSPA1B, ADGRG1, SCGB1A1, EHF, QKI, AGT, SYPL1, HEPACAM, FOS, GSE1, RNF43, KLF7, THRA, EXD3, AGPAT3, AJM1, ZBTB7A, PHLDB1, MTURN, NDRG1, POLR3H, NES, HNRNPL, BHLHE41, PITPNC1, HNRNPH3, ZDHHC8, SPSB1, CEBPD, NFIC, PLXNA4, PTGR3, CADM1, RTN4, LRRFIP1, KLF13, CEBPG, MRC2, SLC37A1, LDLRAD4, RFX3, SQSTM1, ARHGEF10, FOXJ1, GPR3, WDR1, MYH7, TMEM238L, THSD4, STK35, ZFP36L1, THTPA, APRT, PSAP, SLC47A2, MBP, CBX8, TRIM71, ALDH2, ZFYVE21, S100B, NAV1, FSIP1, RAB4A, FAM131A, BRSK2, UNCX, NAA20, ATP1B1, PALM, THADA, RCOR2, PDP1, CCND1, NAB2, WFS1, EXPH5, DDX6, RPS6KA5, KCNMA1, STOX2, ZNF775, IRX3, ZFP36, ITM2C, PTP4A3, DNAJB5, OPTC, TGFB3, WEE1
Column: NIHMS922534-supplement-Sup_Tables_1-23.xlsx-Toronto_SEs-Unnamed_3

Paper: PMC5993422 (part 1 of 3)
